Gene lists read by software from the paper's tables and supplementary files (Rummagene). Names were converted to human gene symbols, whatever the organism studied; row order is not kept.

Genes (84): ABLIM1, ADGRG1, AGR2, AKAP12, ALDH3A1, AMIGO2, ARGLU1, ASMTL, BCAM, CACNA2D1, CADM1, CAPG, CAVIN2, CD38, CDH2, CPS1, CRIP2, CTSA, CTSZ, ECE1, EPHB2, FADS2, FAS, FDXR, FGD6, FHL1, GCLC, HFE, HGD, HKDC1, HS2ST1, ICAM1, IGFBP7, INA, KATNAL2, LACTB, LGMN, LIPA, LPCAT1, LXN, MAP1B, MIDEAS, MUC5AC, MUC5B, MYO15B, NAMPT, NCOA7, NFKB2, NPC2, NUDT2, PDE3A, PDLIM7, PGM2L1, POLE, PRKAR2B, PTGS2, PVR, RAP2B, RDX, RPL13, RPL13A, RPL14, RPL24, RPL6, RPL7, RPL7A, RRM2B, RSL1D1, SAR1A, SLC26A2, SLC7A5, SNAP23, TBC1D2, TGFBI, TGM2, TIA1, TM4SF4, TNFAIP2, TRAM1, TUBA4A, TUBB8, TYSND1, UGT1A6, VLDLR
Column: ppat.1011443.s005.xlsx-KO_4vsWT_1-Gene_name
Caption: Raw data for proteome analysis.(XLSX)  Click here for additional data file

Genes (114): ADGRG1, AGFG2, AGR2, ALDH3A1, AMBRA1, AMIGO2, ARHGAP10, ASMTL, ATP6V1D, C18orf21, C7orf25, CACNA2D1, CADM1, CAPG, CD38, CDH2, CERS2, CHMP1B, CLDN2, COG2, CORO1A, COX6B1, COXFA4L3, CPS1, CRIP2, CUX1, DCUN1D3, DDX59, DNAJC17, DTX2, ECE1, EEA1, EPHB2, FCGBP, FGF2, FRMD3, GAN, GCLC, GPATCH11, H2AX, HGD, HIGD2A, HMGCL, HP1BP3, HPGD, HSPA2, HYKK, ICAM1, IFIT3, INA, INPP1, IRAK2, ISYNA1, IVNS1ABP, JADE1, LGMN, LIPA, LPIN1, LXN, MAP1B, MECP2, MRPS7, MTARC1, MUC13, MUC5AC, NCAPH2, NCOA7, NFIA, NFKB2, NPC2, OSBPL10, OTUD4, PAN3, PDE3A, PGM2L1, PHF12, PNMA2, PSMB9, RDX, REPS1, REXO2, RFT1, RFTN1, RHOB, ROMO1, RPL17, RPL18, RPL29, RRM2B, RTN4RL2, S100A2, S100A4, SNRPE, SOD2, SP110, STRA6, SUCO, SYNGR3, SYNM, TAGLN, TGM2, TJP3, TLL2, TMCO1, TMEM11, TNFAIP2, TPPP3, TRIM21, TTC39B, TUBA4A, TXNDC15, UGT1A6, VLDLR, ZNF574
Column: ppat.1011443.s005.xlsx-KO_TvsWT_T-Gene_name
Caption: Raw data for proteome analysis.(XLSX)  Click here for additional data file

Genes (278): ABRACL, ABT1, AGPAT2, AMIGO2, ANLN, APP, ARFRP1, ARL6IP1, ARL8B, AS3MT, ATG5, ATP5MJ, AXL, BAZ1B, BLOC1S2, BRIX1, C18orf21, C19orf47, C8orf33, CCNA2, CCND3, CENPC, CENPV, CEP131, CEP20, CFDP1, CHTOP, CLU, CUEDC1, D2HGDH, DBR1, DCAF11, DCAKD, DDX18, DDX21, DDX24, DDX52, DHRS7B, DKC1, DKK1, DMAC2, DSG3, EBP, EZH2, FADD, FAM120C, FAM168A, FCGBP, FGF2, FLVCR1, FN1, FNBP1L, FOXA1, FRY, FSTL1, GAR1, GATAD1, GCFC2, GNL2, GNPDA2, GOLIM4, GRAMD1C, GRB14, GTPBP4, H1-0, H1-10, H1-3, H1-4, H1-5, H2AC14, H2AX, H2AZ2, H2BC13, H3C15, H4C1, HDAC6, HIGD1A, HMGB2, HMGN1, HP1BP3, HSPG2, IFIH1, IFIT1, IFIT2, IFIT3, IFNL2, IGFBP3, IGFBP7, IL6ST, INPP1, INPP4A, ISG20L2, ISY1, JADE1, JUN, KCNK1, KDELR1, KIFAP3, KLHDC2, KMT2A, KRT1, LPCAT4, LPIN1, LYAR, MACROH2A1, MAGED1, MAGI1, MAPK9, MARCKSL1, MARK2, MASTL, MED7, MGAT2, MICALL1, MIMS2, MKI67, MPLKIP, MRPL16, MRPS21, MT-ATP6, MT-CO1, MT-CO3, NAAA, NDRG1, NDUFS7, NEDD9, NEO1, NHLRC3, NOC3L, NOP2, NOP58, NOVA2, NR4A1, NRCAM, NSA2, OPLAH, OSBPL10, OSGEPL1, PAIP2, PDCD10, PEX13, PHACTR4, PHF12, PHIP, PJA2, PLAUR, PLK2, PMEPA1, POP1, POP4, POP5, PPAN, PPP1R15A, PROCR, PTGS2, PTPRS, PUM3, RACGAP1, RALGAPB, RBM28, RBM34, REEP5, REPIN1, RFC1, RFLNB, RFX1, RIGI, RNF145, RPF2, RPL10, RPL10A, RPL13, RPL13A, RPL14, RPL15, RPL17, RPL18, RPL18A, RPL19, RPL21, RPL23, RPL23A, RPL24, RPL26, RPL27, RPL27A, RPL28, RPL29, RPL3, RPL32, RPL34, RPL35, RPL35A, RPL36, RPL36A, RPL37A, RPL4, RPL5, RPL6, RPL7, RPL7A, RPL7L1, RPL8, RPS11, RPS13, RPS16, RPS2, RPS23, RPS24, RPS25, RPS4X, RPS6, RPS8, RPS9, RRP7A, RSL1D1, RTN4RL2, RTRAF, SAMD9, SCNN1G, SCYL2, SDAD1, SERINC3, SH3GLB2, SHANK2, SHFL, SIGMAR1, SIRT2, SLC15A4, SLC19A3, SLC1A4, SLC30A1, SLC38A7, SLC46A1, SMYD4, SNAP25, SPINT2, SPPL2A, SQSTM1, SRP19, TAF6, TAGLN, TAX1BP1, TBC1D2B, TENM3, TENT4B, TFAM, TGFBI, TMC7, TMED3, TMSB4X, TNFAIP3, TNIP1, TOP1, TPBG, TRAF2, TRAM1, TSPAN9, TUT4, TXNDC2, TYMS, UBA52, UBAP1, UBE2C, USP22, UTP11, XPC, YAF2, YEATS4, ZFAND6, ZFYVE19, ZNF146, ZNF512, ZNF593, ZNF609, ZNF800, ZNFX1, ZSWIM8
Column: ppat.1011443.s005.xlsx-WT_TvsWT_1-Gene_name
Caption: Raw data for proteome analysis.(XLSX)  Click here for additional data file

Genes (229): ADGRG1, AHCYL2, ALKBH7, AMBRA1, AMIGO2, ANKMY2, ANTXR1, APOB, APP, ARHGEF4, ATG5, C1orf116, CAAP1, CCDC138, CCDC51, CCND3, CDK5, CEP170B, CHP1, CHTOP, CLU, COX17, CRIM1, CTDSPL2, CTU1, CUEDC2, CYBA, DHRS7B, DKK1, DNAJB2, DNLZ, DTX2, DTX3L, EIF4EBP1, F2RL1, FCGBP, FSTL1, GAR1, GCFC2, GINS2, GKAP1, GOLIM4, GPATCH11, GRB10, H1-0, H1-3, H1-4, H1-5, H2AC14, H2BC13, H3C15, H4C1, HERPUD1, HMGB2, HMGB3, HMGN1, HP1BP3, HSPG2, ID1, IFIH1, IFIT1, IFIT2, IFIT3, IFNL2, IGFBP7, INCENP, IQSEC2, IRAK2, ISG20L2, JADE1, JAG2, JUN, KCTD15, KCTD21, KLHL9, KMT2A, LCT, LRCH4, LRRC14, MAFK, MAGED1, MALSU1, MCRIP2, MET, MGAT2, MICAL3, MIMS2, MOB4, MPLKIP, MRPL32, MRPL34, MRPL55, MUC5B, NAA40, NDFIP1, NDUFS7, NEDD9, NFIB, NME3, NOC3L, NOVA2, NR4A1, NRCAM, NRP2, NSA2, OPA3, OSBPL10, OXR1, PALS1, PDAP1, PES1, PEX5, PHIP, PHLDA3, PJA2, PLAUR, PLEKHG4, PMEPA1, PPAN, PPDPF, PPIP5K2, PPP1R11, PPP1R15A, PPP3CC, PRKCD, PRKCI, PROCR, PTGS2, PTPRS, RAB43, RALGAPB, RBM34, RFT1, RFX1, RIGI, RNF14, RNPC3, RPF2, RPL13, RPL13A, RPL14, RPL17, RPL18, RPL18A, RPL19, RPL21, RPL22L1, RPL23A, RPL24, RPL26, RPL28, RPL3, RPL34, RPL35, RPL35A, RPL36A, RPL4, RPL6, RPL7, RPL7A, RPL7L1, RPL8, RPS11, RPS13, RPS19BP1, RPS24, RPS25, RPS6, RPS8, RRP1, RSL1D1, RTN4RL2, SACK1D, SAP130, SCD, SHFL, SIRT2, SLC15A4, SLC30A5, SLC30A6, SLC75A1, SMARCA2, SNAP25, SOWAHC, SPINT2, SQSTM1, STK38L, SUMO2, SUOX, SYNPO2, TANC1, TBXAS1, TECPR1, TGFBI, TGFBRAP1, THEM4, TIMM8B, TIMM9, TK2, TM7SF3, TMSB4X, TNFAIP3, TOP1, TP53I11, TRADD, TRAF2, TRAPPC12, TRIM38, TSC22D4, TSPAN10, TSPAN7, TTC23L, TUB, TUT4, TYSND1, UBA52, UHRF2, VLDLR, WDR46, WDR48, YAF2, YBEY, YPEL5, ZCCHC3, ZFAND6, ZFP36L1, ZNF800, ZNFX1, ZSWIM8
Column: ppat.1011443.s005.xlsx-KO_TvsKO_4-Gene_name
Caption: Raw data for proteome analysis.(XLSX)  Click here for additional data file

Paper: PMC10310049
